Paper: PMC12308242
Gene lists read by software from the paper's tables and supplementary files (Rummagene). Names were converted to human gene symbols, whatever the organism studied; row order is not kept.

Column: OncolRes-33-65547.nxml-Table_2-RAS_MAPK
Genes (11): CCNB3, CCNE1, CDK4, CDKN1B, CDKN2A, CDKN2B, EWSR1, MSH3, MYC, MYCL, RB1

Column: OncolRes-33-65547.nxml-Table_2-Unnamed_6
Genes (5): ALK, FGFR1, FGFR4, KIT, PDGFRB
